Paper: PMC8476812
Source: Rummagene, which extracts columns of genes from supplementary tables. Genes are given as human symbols even where the study used another organism, and not in the table's order.

Column: Data_Sheet_1.docx-0-Modifiers
Caption: al., 2017, apoptosis (Dong et al., 2018; Tomita et al., 2019), and drug resistance (**Supplementary Table 1**)  Click here for additional data file
Genes (39): HDAC4 SETDB1 PRMT1 KDM2B KAT2A DOT1L NSD2 HDAC2 KDM6B SETD1A KAT7 SIRT2 PHF8 PRMT7 KMT2C KDM5C SUV39H2 KDM4B KDM3A KAT6A KDM6A SETD7 SIRT1 CARM1 EZH2 PRMT5 KMT5A HDAC1 KDM1A KDM5B KDM2A SUV39H1 HDAC8 PRMT6 KDM4C HDAC7 KDM5A SMYD3 HDAC3

Column: Data_Sheet_1.docx-1-Proteins
Caption: al., 2017, apoptosis (Dong et al., 2018; Tomita et al., 2019), and drug resistance (**Supplementary Table 1**)  Click here for additional data file
Genes (6): TRIM24 PHF20L1 KDM5B BRD4 ASXL2 BACC1
